Paper: PMC13729926
Source: Rummagene, which extracts columns of genes from supplementary tables. Genes are given as human symbols even where the study used another organism, and not in the table's order.

Column: IJC-160-201-s001.pdf-12-Unnamed_0
Genes (7): CTNNB1, EGFR, ERBB2, ERBB3, ERBB4, HRAS, KRAS

Column: IJC-160-201-s001.pdf-13-Unnamed_0
Genes (10): AKT1, CDK4, KIT, MAP2K1, MAP2K2, MET, MTOR, NRAS, PIK3CA, RAF1

Column: IJC-160-201-s001.pdf-17-Unnamed_0
Genes (5): BRAF, ERBB2, FGFR2, KRAS, NRAS
